Source: Rummagene, which extracts columns of genes from supplementary tables. Genes are given as human symbols even where the study used another organism, and not in the table's order.

Genes (12): CNOT7, FHL2, CNOT3, CAPZB, CNOT9, CAPZA1, CNOT12, CAPZA2, CNOT10, CNOT11, CNOT2, CNOT1
Column: CAM4-10-3101.nxml--Protein
Caption: To unveil the mechanisms of how TAB**1**  Protein identified by mass spectrometryNo. of peptidesTAB182CNOT1CNOT10CNOT2CNOT11CNOT7CNOT3CNOT9CAPZA1CAPZA2CAPZBFHL2

Paper: PMC8085956
